Paper: PMC12315251
Gene lists read by software from the paper's tables and supplementary files (Rummagene). Names were converted to human gene symbols, whatever the organism studied; row order is not kept.

Column: JDI-16-1473-s002.xlsx-Sheet1-Supplementary_TableS1_Summary_of_qRT-PCR_primer_sequences
Genes (11): DUSP1, EGR1, FPR1, G6PC1, GAPDH, GDF15, LOX, LPL, PRKAR2B, PTGDS, TPPP3
